Paper: PMC9970996 (part 1 of 2)
Gene lists read by software from the paper's tables and supplementary files (Rummagene). Names were converted to human gene symbols, whatever the organism studied; row order is not kept.

Column: Table_1.XLSX-S4b-Unnamed_6
Caption: to the nodes of the final PPI network for each module is provided in **Supplementary Tables 7A–D**  Click here for additional data file
Genes (7): ALDH3B1, FSIP2, COL16A1, TSTD1, PIWIL2, EXD2, WT1

Column: Table_1.XLSX-S6-Unnamed_1
Caption: to the nodes of the final PPI network for each module is provided in **Supplementary Tables 7A–D**  Click here for additional data file
Genes (511): CLEC12A, PPL, RARA, SLC48A1, CPEB1, MTX1, TGFB3, NFKB2, PLTP, ARAP1, NKX2-6, AMT, SLC7A7, GCM2, RLBP1, GPS1, CSMD2, APEX1, GNAT1, RHBDL1, MYO7A, APCDD1, ABCC10, TP53AIP1, PPP3CA, GSK3A, ZNF512B, TMC4, GPR63, SERINC4, CAPS, GBGT1, MRPS34, TMEM45A, KLK12, PODN, GFY, APCDD1L, HOPX, IRF5, ZNF233, ZG16B, SLC25A10, CIPC, PYY, NANOS3, PI3, HTR2A, DCTN1, CHST15, OR4E2, CEACAM18, SPG7, ADRA1B, RPL6, NOX4, HHIP, IFITM1, NADK, KISS1R, CRYGN, MYRF, PTPDC1, CBARP, DLX2, SMPDL3B, LIME1, MCAM, ALKBH8, ADAMTS10, KDM6B, DDR1, VPS39, KIF1A, SNUPN, SLC18A3, MYO3A, MXRA8, DNM1, KRAS, CASP8, TF, MOGAT1, CD38, SHANK1, APOC3, LGALS9, ACSS3, COL18A1, HOXD11, RBP4, SCYL1, SCNN1G, SKOR1, CHAT, CHST3, LSAMP, SWAP70, RAPGEF3, EPS8L3, PXMP4, CYP4A11, ACOX3, CRLF3, SCAND1, CRB3, CD9, GFM1, UMODL1, FFAR4, SLC16A8, PGLYRP2, HEPN1, BOK, ATRAID, CHURC1-FNTB, RHOD, CAST, GALNT10, MYOM2, CCDC85C, ACVR1C, ARHGEF19, SLC35B2, CCDC85A, ARHGEF15, ART4, FKBP2, ATG2A, NR2E1, TTC38, GUCY1A1, TMEM98, C1orf87, ANKRD65, HSPBP1, P2RX1, SLC17A8, ZBTB47, PPAT, PACS2, SEPTIN7, ADGRE3, OSGEP, SHISA6, NEK6, RIIAD1, OTOP2, PANK4, OTX1, HAS1, RUVBL2, SPR, TSNAXIP1, SLC38A2, PMEL, SLC19A1, BTG3, PTGFRN, MOCOS, C19orf38, PTGDS, STUB1, CCL17, SLC5A6, TNFAIP3, FGFR1, PACRGL, PLBD1, AMBN, CCDC9B, ULBP2, ANO9, QNG1, SPART, BTBD17, KCNAB2, UGT8, ACSM5, MIF, SLC35H1, ANKMY1, IFNL1, EPHX2, HLF, TRIL, KCNJ10, ACHE, WNT2B, RNF144B, PRMT2IP, SLC33A1, PTGER1, TYRO3, SPEM1, PTH2, ZNF17, POPDC2, NOS3, GJD3, PLD5, TEX26, SEPTIN8, MFSD1, THBS3, MSC, ACTA1, TCF15, PTF1A, BLOC1S3, ADM2, ASXL2, MTFR1L, BAZ1B, KIRREL2, NAGS, ADGRG1, NEUROG3, HYPK, NKD2, HOXD12, GALNT1, NHLRC4, CCDC154, ZNF70, USH2A, TSLP, TFAP2A, CIZ1, LCTL, AKNA, SFRP4, FIGNL2, DDX1, USH1G, KIF6, CD5L, TMEM52, PLA2G2E, C16orf54, GPRC5A, CHRND, TMEM135, MRPL23, RAB38, TGIF1, FGF3, GATA5, CACYBP, VWCE, OGG1, SOWAHA, ALDH1L1, TWIST1, ADORA2A, VSX1, FBXO10, FUT2, IL11RA, GZF1, ATG14, LGALS3BP, SLC5A5, VENTX, ATP1A3, GPT, SIX3, LTBP3, ITPRIPL2, CTSE, CDC42EP4, SECTM1, LYPD6, KRT18, TRIM26, DEGS2, CPSF4L, KIAA0040, LRAT, LDB3, WFIKKN1, GALNT9, BLK, RHNO1, HTRA4, TERT, CD63, NOD2, VPREB3, HAPLN4, CDC37, SGIP1, BCL9L, ASB18, ANKRD63, MTO1, ZNF628, UBE2J1, FBXO24, TRAPPC9, USP44, CCDC134, MAF, ORAI2, LAMB3, SALL4, FBRSL1, RBBP8NL, CTSA, FLI1, NEURL2, ZNF775, VAMP2, TSPEAR, C12orf42, RIPOR3, LRRC32, EPB41L5, MEGF9, NXPH3, FAM110B, PIP5KL1, ZNF516, SHTN1, SNX22, PLEKHN1, PRTFDC1, ARHGAP23, CPVL, GREB1L, RNF207, ZMYND8, ZNF621, CPNE6, VPS50, KANK3, C1orf94, ADAM28, RANBP10, KCNN2, RAC2, CHMP4C, CCDC102A, C7orf33, TCF21, NXPH2, ADGRL4, MARCKSL1, ALDOA, CCN2, PRAC1, CDK2, PPP1R14B, LPAR2, SDC4, LRTM2, FXYD7, DNMT3B, PAICS, TAGLN2, GNG4, PLXNB2, ALX4, ANKS6, FXYD3, KCNQ4, TUBG2, PAXX, NID2, HOXA2, ALX3, POLD3, CPNE2, FAAP100, RFNG, ITPRIPL1, ALDH3B1, CHRNA2, FXYD5, ANP32B, NDRG4, ATP6V0C, STC2, CD2BP2, MAP1B, CDC37L1, CDH23, BRINP2, LAYN, TIMELESS, PRR29, FLVCR2, IL36G, NEUROD1, ERH, RGS22, SLC39A9, DIPK1C, BTBD18, MOB3C, MAP2, SYDE1, GPR142, MCOLN3, FBLN2, PPP1R42, IRF6, RASAL1, PANX3, BBOX1, CARD10, FOXM1, CDC42BPG, ABL2, PITPNA, MLPH, NEXN, OR10J5, COL1A1, ZMAT4, ITGAV, PPFIBP2, CTF1, FBN2, S100A7A, SYNPR, PLA2G3, NCOA5, TRAPPC6A, MRGPRF, SLC22A6, ZNF48, CTNNA2, TP53INP1, PPP1R21, SLC8A1, PRAC2, GNG13, IGSF9B, IL34, CORO7, SERPINE1, UGT2B7, CACNA2D4, SLC25A35, NICN1, CHURC1, PHLDA2, GATA4, TMEM100, SLC15A4, ZNF853, C10orf120, TGFB1I1, CRYBA4, ZSCAN10, CCNJ, EN1, GGT6, NXNL2, ENTPD2, METTL21A, FAM3B, SMARCE1, EPHB6, RFXAP, OR4D10, MYADM, ZNF737, SIAH3, MUC1, ASB16, BSDC1, NAPRT, S100A4, PLPPR1, RASSF2, C3orf52, ST3GAL6, CCL1, POGLUT3, SLC22A7, KIF12, CXCL17, ELOVL7, MLNR, TMEM9, PLEKHO2, RAB4A, CEACAM5, RASSF6, DLL4, RPL41, WFDC8, SRRT, TIFAB, CA14, CTSD, RAB37, EME2, PARP14, OR4A47, DMKN, PLA2G4D, GPR61, NIPAL4, C1orf115, GYS1, LIMK1, RERE, TRIM65

Column: Table_1.XLSX-S6-Unnamed_2
Caption: to the nodes of the final PPI network for each module is provided in **Supplementary Tables 7A–D**  Click here for additional data file
Genes (442): PANX3, PRMT2IP, ERBB3, GPR37L1, TF, GPR78, NAA11, LAMB3, LEMD1, TSLP, SLC16A8, CPNE6, FLI1, S100A13, BTBD19, TMEM63C, CIITA, CD226, THUMPD2, NEUROD1, THY1, NOX4, IL12B, KCNQ4, NIPAL4, UBE2J1, LZTS1, FBN2, NTN1, IL10RB, ABL2, C12orf42, PKD1L1, PHYHD1, ATP1A3, ARMH2, SHANK3, SLC20A2, IL36G, STAC3, TRIM54, MYADM, BRINP2, COL1A1, PLEKHO2, OSBPL7, SLC17A8, ATP2B1, UGT3A1, ACSF2, SCGB3A1, SALL4, FAM43B, PDK4, CHRND, SKOR1, LAYN, PLTP, RARA, MMP23B, FIGNL2, RPAP1, GMNC, RIN2, CAPS, SFRP4, KDM6B, CHURC1-FNTB, SHANK1, HEPN1, OR51V1, LRRC32, CRYBA4, ZBTB47, CDK2, KRTAP29-1, SGK2, CHRNA2, LCTL, PPP1R14B, LTBP1, TNNT2, P2RX3, TGFB3, PTPRF, C19orf38, TM4SF20, SPTBN2, MPP2, SPATA13, STK33, TTC38, TRAK1, IFNL1, KISS1R, KRT18, C1orf94, PLA2G3, CCL17, EMILIN1, KRT83, ABCC10, ZNF844, IFITM5, SPART, GNG13, TIGD3, CPEB1, PITPNM2, MTX1, CXCL17, SERINC4, P2RX1, RPL6, GALNT1, TAGLN2, HTRA4, DENND1C, SLC22A7, CHST15, AGTRAP, SHTN1, SLC22A31, POLD3, NOS3, EPHX2, ANKRD65, NANOS3, ANP32B, THBS3, NEUROD4, DOC2B, SYNPR, CLEC10A, HBA1, AHSG, SLC23A1, AMT, TEX26, GRTP1, ALKBH8, HAPLN2, PLK3, RASSF6, TGFA, CAST, TLR6, FXYD5, CRB3, COL18A1, MSMO1, PRR29, PRKCQ, PAXX, OR10J5, USH2A, BICDL2, HSPBP1, NPEPL1, PRM3, CEP85L, SPTB, ACSS3, MYO7A, CEL, DPF3, ADGRL4, HYPK, VWA5A, COL16A1, SLC22A6, SH2D4B, CSMD2, ABCA8, KRTAP27-1, DIPK1C, PANK4, LARGE2, ACSL6, PHLDA2, CCN5, CA14, RAC2, LDB3, HPCAL1, SLC13A3, NTS, GRB10, MYOM2, CCDC134, RNF207, C10orf120, DAPL1, MXRA8, RNF220, PMEL, VEGFA, HLTF, C5orf15, EPHX4, ADAM28, GNRH2, HECA, NEUROG3, GALNT5, SDSL, PTH2, SRCIN1, AKNA, WNT10B, GPR20, ULBP2, TAPBPL, SMARCE1, IL1RN, SLC6A9, ARHGAP23, PLEKHN1, GNG4, HSBP1L1, UNC13D, NWD1, NELFA, TWIST2, RGR, COL2A1, MYRF, TERT, ANKK1, ACVR1C, FLVCR2, CRLF3, NELL2, GUCY2D, PXN, TMEM215, GAL3ST4, PRX, DNM1, FGF1, TMEM100, RABEPK, SMIM19, TRIM65, ADIRF, CMTM3, RBFOX3, HES2, ASGR2, RIPOR3, SYNE1, ACVR1B, SLC26A9, BLK, CHRD, ROCK2, TMPRSS5, ZMYND8, ST3GAL6, PRSS48, THPO, THRA, KALRN, ASB16, NDRG4, PTGER1, ARMC3, CDH5, TGFB1I1, VPREB3, LGALS3BP, KRAS, PROP1, EHD1, DMKN, PDYN, ALDH3B1, ARHGEF19, ADAMTS13, SLC1A7, GRAMD2B, RAB38, CHURC1, PIK3C2B, TM4SF18, OCSTAMP, MUC1, STAT5A, PGLYRP2, CD2BP2, PARVG, C1QTNF2, GREB1L, GPR61, LTBP3, SPP1, C1QTNF6, BTBD17, RPEL1, NAPG, SLC39A2, HRH1, FBLN2, CPSF4L, IL11RA, DYNLT4, SLC35G4, SYDE1, ADGRE5, RAMP1, ELOVL7, CMTM5, ALPL, HTR2A, SERPINE1, AGAP1, TPRG1, UGT8, NKD2, STUB1, GLIS3, RHOD, TMEM52, EPB41L5, S100A7A, TBC1D10A, NICN1, FXYD7, EMP1, RELL1, LMTK2, CASD1, SLC18A3, CDC42EP4, CHAT, TXNIP, LIME1, DPYSL3, ATG2A, TNFAIP3, LPAR2, APCDD1, ZNF775, SDE2, FGF10, PARP14, SLC16A5, MSGN1, ST13, NAV3, DDC, GFY, SNX22, CLPSL1, SFTPB, ROR1, OR4A47, GPR35, PPP1R42, KIRREL3, SLC8A1, C1orf115, CFAP45, NHLRC4, MTO1, PPFIBP2, AKAP19, LSAMP, WNT2B, CCDC9B, HAS1, ZNF737, NXPH3, ASB18, DDX60L, SGCZ, LRRC2, USP5, FYCO1, SULT1C4, CTNNA2, C11orf87, DBN1, ACSM5, CD44, CYB561D1, USP54, SLC14A1, GPR31, PPL, NAPRT, PPDPFL, ANKFN1, TMEM278, TTC7B, CD5, TRPM1, METTL24, MSLN, CIZ1, CDH23, CDH16, SYT4, COL9A1, RASSF2, NID2, CMKLR1, ADGRE3, SLC48A1, SLC5A5, CDCA3, ATXN7L3, PRPH, ZBTB14, CDC42BPG, RAB37, SEC22A, TMT1A, MATN3, KIF1A, S100B, GPT, TGFB2, S100A1, PRDM1, MYO3A, STC2, DUSP2, PACS2, KCTD2, RSAD2, NAGLU, RLBP1, C1orf87, SERPINA12, RIMS1, CSDC2, DDX1, USP44, CRYGN, NCOA1, HK3

Column: Table_1.XLSX-S6-Unnamed_3
Caption: to the nodes of the final PPI network for each module is provided in **Supplementary Tables 7A–D**  Click here for additional data file
Genes (590): RAB38, POLR3E, PTGFRN, ASB16, CHCHD10, LEPROTL1, SPEM1, USP43, KCNJ10, CNOT8, MTO1, CACYBP, PRAC1, RFXAP, ADGRL4, CHPT1, LRRC3B, NIPAL4, PRDM10, MTX1, EIF4A1, ASB13, BTG3, MYOM2, MCOLN3, COASY, SLC17A8, BCL9L, TNFRSF17, CAPN7, ELMOD3, PPIB, RBP5, RANBP10, LPAR2, FXYD3, ERBIN, USH2A, POLD1, NXT1, ODR4, PI4K2B, KANK2, SLC14A1, SLC16A1, RNF187, THBS1, RFX7, CCDC85A, HOXA9, TF, RASAL1, ALYREF, RAB40C, DCAF10, TINAGL1, YKT6, NCOA5, PTPDC1, PSMG2, YTHDF3, NOS3, DLX5, COA8, BAIAP3, TSSK6, ANKIB1, USH1G, MTHFD2L, NOVA2, ZNF446, CHURC1, KIAA0513, FABP5, HOPX, CST5, STK10, SLC20A1, COX10, ZNF641, CEP63, NMU, MRPL37, RPL6, ATG2B, EN1, TCF21, P2RX1, NRP1, TCF15, VPS50, TCF7, NR5A2, ANAPC13, GFY, CDC42EP4, MIF, BAZ1B, CGRRF1, TSNAXIP1, STK33, GPR142, ARHGAP12, TMTC4, HIPK4, VPS37B, SLC33A1, FGD6, BAG5, ADCY5, RHOQ, CERK, SMARCD3, CDK11B, GSTM4, TMEM54, ARHGEF28, SNX22, PPARA, UBXN4, LYSMD2, MXRA8, CST6, AUTS2, GNAT1, SLC25A12, ASXL2, ZNF787, COQ8A, POU3F3, SEPTIN3, DENR, GRHL3, IFT56, ZNF512B, IFNL1, GGACT, PPP2R5B, RCOR1, BSDC1, CHTF8, PTPN1, SERPINI1, PRAC2, ZNF233, TFAP2A, ADRB2, PPME1, PRSS41, SNF8, RPL41, ALK, CEP76, AQP2, THBS3, POPDC1, TRAPPC6A, RETSAT, ACOX3, EFHD2, NOL3, GDF1, MRPL23, KCNN2, ATP6V0C, TMEM131L, CTSO, TUBGCP3, RBM7, PARVA, PCED1A, FGF3, CARD10, RUVBL2, IDH2, ARSI, OTUB2, ZMYND8, SLC25A13, MYO3A, D2HGDH, UTP4, NDRG4, ZNRF3, MTSS2, ALX4, GLIS3, SRRT, PLA2G7, SOCS1, VPS39, RBM27, DEDD2, GLI3, VPS16, HIF1A, LYPD1, FTH1, GPS1, FUT2, CCDC85C, ZNF345, PLBD1, EBF1, TMEM98, HDAC11, ZNRF2, PPP1R14B, ARRDC4, TUBB4B, TMEM196, OR4A47, PDCD10, MLPH, PPP1R12A, IPO11, UNKL, SLC45A2, TUBG2, ADCY6, UBALD2, FAM3B, FAAP100, EPHB6, ZNF79, USB1, FAM216B, MSMO1, CD38, SATB1, STK3, TMEM52, DNMT3A, GAD1, C16orf54, WFDC8, METTL21A, PPP1R21, CDK11A, CDH2, SSTR4, NEK6, ZNF598, CCN4, RBBP8NL, NEUROG3, ALDH1L1, MVB12A, ZCCHC2, RNASEK, DNAJB5, KCNG3, SAP130, GRK4, PNKD, NCOR1, ADGRG6, CCN2, CTNS, CTSD, OTOP2, ZNF74, AUP1, CDV3, FIP1L1, TPR, C1orf87, ACHE, ANAPC11, PRR29, PGLYRP2, AKNA, OR51A7, KRT9, RSPH1, ACSS3, OSGEP, EPGN, PLEKHA6, RERE, NDUFA11, AP3B1, IFITM1, NOP14, PLEKHH2, MLNR, LMX1B, TRIM3, CDC37L1, STK25, MAP2, CTNNA2, C2CD3, ADGRE3, PLXND1, ATRAID, FUBP1, ACVR1C, GSKIP, NFKB1, SHTN1, ZNF667, TMEM43, CEBPB, C12orf42, PPM1J, SHPK, MAP1B, STAMBPL1, CHAT, ORAI2, PTF1A, VAPB, CHRNB2, SMPDL3B, NID2, PIGL, NXPH2, ANKRD13C, NDUFA13, KCNK4, APCDD1, CFAP298, NAB2, CDC42BPB, LIMK1, EPB41L4A, TRMO, CHKB, RWDD1, FOXP1, GSK3A, VSX1, CCDC102A, BBS2, HIBCH, FBLL1, HMGN3, MDGA2, C11orf71, ZNF48, QRICH1, TYRO3, HOXD8, SYMPK, PYCR2, TTC38, GZF1, KCTD10, UBXN7, NMT1, RFNG, ZMAT4, CACNA1C, LGI3, VAMP2, HDAC4, CDC37, DERL2, PPP1R12C, SPATA13, MUC1, NAGA, PLIN1, KCNK1, SPG7, SAXO6, DCTN1, NFKB2, NIPSNAP2, NSMF, GJD2, ZMYND12, PLD5, CREG2, CYB5R5, LIMK2, SIN3A, ZDHHC1, MOGAT1, VEZT, SLC15A4, KCNQ4, CTSA, SOX1, LRRC32, NTAN1, BRINP2, DMTF1, B2M, MAT2A, MARVELD3, CYB5R2, SKOR1, HROB, SCG3, RASSF3, CAPN5, KRIT1, NOX4, ZNF621, OR13C3, ZNF628, TOGARAM1, ANP32B, PRR7, ZNF513, FZD4, PXMP4, NCKAP1, MAPK8IP1, GALNT9, HTRA2, NUDT15, FIRRM, SDC4, CHURC1-FNTB, CD2BP2, KCNH4, HNRNPH1, ATG2A, APEX1, KCNMA1, CAST, CLSTN3, NKAIN3, SCNN1G, KLHL28, CACNA1G, CPNE2, S100A4, LRRC34, CCDC134, COXFA4, EPHB1, FBXL20, HSPBP1, ZNF516, KLK12, UBE3B, ITGAV, SEL1L3, DLX2, RAB4A, DCBLD2, BACC1, CRB3, LAMA5, NXPH3, KIF12, KIF3C, CORO7, PLTP, BICDL2, IGSF9B, FOXC1, LHFPL3, GREB1L, SELENOW, SLC22A6, MIS12, LYPD6, MAGI1, CRTAP, RABEP2, TMOD2, PSTPIP2, MARCHF7, ACSM5, ERH, ZBTB6, TUBA1C, VMAC, DCAKD, SLC19A1, ZSCAN10, MPP2, ZBTB45, QNG1, VOPP1, CPVL, ACVR2A, PCDH17, CPEB4, MAML3, FTCD, EPB41L5, IRF6, IVNS1ABP, METAP1, BLOC1S3, PLXNA2, GNB4, PBX3, ATG14, IMP3, ERCC1, CCNE2, ARHGEF19, MGAT1, GYS1, GATAD2A, CPNE1, AAMP, TMEM64, RAD17, CCL1, ARL14EP, GNB3, CSK, SYNPR, RPL29, NAPRT, CNOT6L, PYCR3, FCAR, PPCS, NEURL2, CCDC154, ANKRD63, GCM2, ATP4B, ERICH2, NOD2, SLC39A9, PITPNA, TMEM230, SCAF11, KCNB1, NSMAF, DPF1, SPEF2, BUB1B, SLC5A6, KCNS2, JUN, TRMT61A, ACAA2, DLL4, RAPGEF3, TLDC2, SLC18A3, ZAP70, ANK1, SLC2A4, MATN2, TOMM40L, MAF, WNK4, TIFAB, ZZEF1, FAIM, PPP3CA, CHCHD4, HSPA9, LTBP3, CTSE, SLC68A1, KLF1, SGIP1, STC2, APOC3, GSK3B, BTAF1, METTL18, NEXN, NT5C3A, OPALIN, LIMD1, MARK3, HTR2A, TAF9, CYB5D2, SCYL1, FOXA3, ZNF319, RALBP1, AP5B1, ART4, RBM12, LRAT, PLA2G4D, SLC25A10, BCL2L11, VPS18, SMARCE1, SNUPN, SLC15A1, DCP1A, FAM234B

Column: Table_1.XLSX-S7a-Supplementary_Table_7a_module_hub_genes_from_WGCNA_co-methylation_module_brown_-_node_table_with_stringdb_identifiers_resulting_from_the_final_STRING_network
Caption: to the nodes of the final PPI network for each module is provided in **Supplementary Tables 7A–D**  Click here for additional data file
Genes (442): CDCA3, PKIG, DMKN, TGFB3, SCGB3A1, GPT, ATP2B1, OR4A47, ME3, HTR2A, CELF2, KRTAP7-1, MSGN1, PTPRF, TM4SF18, GRB10, TRIM32, GALNT1, GBA1, ARMC3, FLVCR2, IL11RA, ARMH2, STUB1, PLAC9, CCDC134, PARP14, DBN1, NPPA, OR51V1, ZBTB38, REEP1, SIK3, ZNF549, RSAD2, ADAMTS13, SPTBN2, ELOVL7, H6PD, TRIM65, CSMD2, CLIC6, ZNF358, NICN1, AGO1, CCNJL, DPF3, POLD3, UGT8, RNF220, PAQR9, TMEM63C, HK3, POLG2, DENND1B, SPAG5, CXCL17, THRA, ERBB3, GPR61, SLC8A1, CRLF3, CDH13, TGFB2, NUCB2, BCKDK, FAR2, ORMDL3, HTRA4, ADGRE5, HAS1, ANKK1, ATP1A3, C11orf87, E2F6, NAPG, CD22, PROP1, BLK, RASSF6, GALNT5, C19orf38, MRPL16, CRYBA4, ACTL6B, KCTD1, PHLDA2, C1QTNF2, NANOS3, KRT83, KALRN, MRPL52, ADAP2, PRMT2IP, HYPK, PKD1L1, ST3GAL6, RABEPK, RAB37, ABCA8, DAPK1, COL13A1, PRSS48, KIRREL3, OBSL1, ATXN7L3, TF, NAV3, CHURC1, DLK2, TBC1D10A, ARPC2, TRIM54, RIN1, XYLT1, TAGLN2, DPYSL3, CDK2, TP53AIP1, CTNNA2, ULBP2, COL9A1, CDX1, SOHLH1, ARL4A, FBLN2, THUMPD2, CDK18, NTN1, MYO7A, RIN2, DDN, SYDE1, SUSD6, SFTPB, SLC14A1, RARA, GTF2A1L, UNC13D, SLC20A2, PNMA8B, MPP2, SLC48A1, EPHX4, CDH5, C5orf15, MARCHF10, METTL24, C1orf115, TUBB2A, NR3C1, HAAO, P2RX1, RASGRF2, TGFB1I1, MICA, DNM1, SLC16A5, EPB41L5, LZTS1, PXN, IL10RB, SLC5A5, TNNT2, CPEB1, CHRND, HECA, XPNPEP1, PDYN, RBFOX3, VWA5A, ZNF474, PRNP, SAXO4, RAB38, SPART, FBN2, ABL2, SYBU, RAMP1, PCIF1, PHYHIP, SYT4, ACSM4, SYNE1, CPSF4L, SCOC, FSD1L, SPP1, CHST15, EPHX2, NELFA, HRH1, AUH, FGF1, CPNE6, NXPH3, TMEM278, CYB561D1, NELL2, CMTM5, TPST2, FHIP2A, HLTF, CHRD, SLC17A8, WFDC9, VIPR1, ADGRE3, SERPINE1, CSDC2, ALKBH8, PRX, USP5, CCL17, PACS2, DENND1C, RYK, OPN3, DDX1, SATB2, CIITA, ST13, SCRN1, TGFB1, ZNF737, TRAK1, AQP1, PTH2, RIMS1, ZNF24, MRPL58, PAIP2, ETS2, ASB18, MTO1, C10orf120, RPL6, APCDD1, ARPP21, STON1-GTF2A1L, DIPK1C, PITPNM2, LEMD1, RAC2, SH2D4B, LGALS3BP, LMOD2, TMX1, RGR, SFRP4, CLEC10A, ACTA1, MDM2, RLBP1, PPFIBP2, S100B, CHAT, CFAP45, TMEM100, SLC22A6, TEX26, LRRN4CL, RGS4, FXYD5, THSD4, SNAPC2, SHANK1, ENG, TM4SF20, GRIP1, ZBTB14, GFY, TMT1A, EMILIN1, F3, RHOD, CHURC1-FNTB, ZNF844, SCHIP1, NID2, HTRA1, C22orf15, AMT, TRPM1, WDR7, KISS1R, PTPRR, UGT3A1, KPNA5, COL2A1, CMBL, TLR6, DUSP2, GPD1, ASGR2, COL1A1, SERTM1, C1QTNF6, CIZ1, GPR37L1, DOC2A, FXYD7, TNFSF4, NCOA1, SLC6A1, CA14, ATG2A, BRSK2, BTBD17, ZCCHC4, AQP9, GRTP1, PPDPFL, PLEKHN1, FOXN2, GMNC, MSTN, C1orf94, WNT10B, FXYD6, KANK3, PEX26, CORO1C, SOWAHA, RPEL1, VWA1, SALL4, RTP1, SDE2, R3HCC1L, FGF10, GNG13, PRR29, MINAR1, DDX60L, SMIM19, PMEL, ASTN2, HPCAL1, CLPSL1, ADPRHL1, ACVR1B, LIME1, MATN3, SPTB, MSANTD1, C1orf87, WIPF3, NKD2, TIGD3, SYNPR, RNF207, OGFR, NPEPL1, FAM43B, ALDH3B1, PRR7, TAS2R40, CLDN6, ORAI1, HSBP1L1, CD5, TRHDE, PPP1R14B, XPO6, KRT18, INHA, FXYD6-FXYD2, PRDM1, NOL3, GNRH2, S100A7A, ERAP2, AGAP1, DNAJB12, STAC3, THY1, HTR3A, TPRG1, LRRC2, MARVELD2, FAM241A, CRYBA2, NEFM, KLHL38, APBB1, AKNA, C11orf42, THPO, SLC22A7, LPAR2, CHRNE, TWIST2, PARVG, CRYGA, NHLRC4, PDK4, JCAD, EMP1, RASSF2, PLA2G3, SZT2, SLC38A2, CASD1, PPL, FYCO1, USP54, NTM, CCDC9B, ZNF71, CMKLR1, TXNIP, ADAM19, CDH23, HAPLN2, KRTAP27-1, TMEM9, GNG4, CD44, SGK2, GPR20, TTC38, ANKS1B, USP44, NAGLU, PTH2R, EHD1, PANX2, ACSM5, PAXX, CAPS, SERINC4, IFITM5, SULT1C4, SHANK3, GDA, SLC18A3, YEATS2, ARHGEF19, MED8, NOX4
